Paper: PMC12351410
Gene lists read by software from the paper's tables and supplementary files (Rummagene). Names were converted to human gene symbols, whatever the organism studied; row order is not kept.

Column: jamanetwopen-e2526787-s001.xlsx-eTable_1-Unnamed_1
Genes (37): LEF1, HLA-B, LPP, PRKD2, GRAMD1B, QPCT, ELL2, ETS1, BCL2, POT1, C11orf21, CXCR5, SERPINB6, TNFRSF13B, OAS3, MYNN, NCOA1, BTNL2, PMAIP1, BCL2L11, HLA-DQB1, TERT, IRF4, MNS1, ULK4, ACOXL, ODF1, CCND1, CASP8, EOMES, SP140, FARP2, EXOC2, DNAH11, BMF, CBX7, BAK1
